Paper: PMC5017664
Gene lists read by software from the paper's tables and supplementary files (Rummagene). Names were converted to human gene symbols, whatever the organism studied; row order is not kept.

Column: pone.0162299.s010.xlsx-TABLE_S7-Unnamed_1; pone.0162299.s009.xlsx-TABLE_S6-Unnamed_1
Caption: (shown on the consensus tree in Fig 1), deviations usually being less than 10% (**S7 Table**)  Comparison of node-wise reconstruction precision (RPn) of separate trees, integrated over all trees and shown on the consensus tree, and of the Maximum Clade Credibility (MCC) tree.Node-wise reconstruction precision, RPn, has been calculated for those nodes (C0 to C23) present in at least 95% of posterior trees per analysis and data set (abbreviations of data sets as in S2 Table). The fit of the nodewise reconstruction precision integrated over all tree (columns “consensus”) and the nodewise reconstruction precision of the maximum clade credibility tree (column “MCC”) has been assessed by their ratio (column “ratio MCC / consensus”). Overestimation and underestimation by 10% or more of node-wise reconstruction precision on the MCC tree are indicated in red and blue, respectively.(XLSX)  Click here for additional data file
Genes (13): C9 PLAC8 C3 TBL1XR1 BBS9 C2 C5 C4A C7 NUCLEOLIN C12orf57 SUPT20H C6
